Paper: PMC10074862
Source: Rummagene, which extracts columns of genes from supplementary tables. Genes are given as human symbols even where the study used another organism, and not in the table's order.

Column: 10020_2023_646_MOESM2_ESM.docx-0-Gene
Caption: associated with hypoxia or/and angiogenesis was evaluated by real-time quantitative PCR (qPCR) (Additional file **2**)  Additional file 2: Table S2. Assays ID of commercial TaqMan gene Assays
Genes (28): ADM, ANGPT1, ANGPT2, ANGPT4, ANGPTL2, ANGPTL4, ARG1, BCL2, BNIP3, BSG, CTLA4, CXCR4, EDN1, EGF, ETS1, ETS2, FGF7, GAPDH, GUSB, HGF, HIF1A, HIF1AN, HIF3A, HMOX1, HPRT1, HSPA5, IDO1, IGF1

Column: 10020_2023_646_MOESM2_ESM.docx-0-Gene_1
Caption: associated with hypoxia or/and angiogenesis was evaluated by real-time quantitative PCR (qPCR) (Additional file **2**)  Additional file 2: Table S2. Assays ID of commercial TaqMan gene Assays
Genes (29): CD274, CXCL8, IGF2, IL10, IL1B, IL6, KIT, LDHA, MMP1, MMP2, MMP9, MYC, NANOG, NFE2L2, NFKB1, NOS2, PDGFB, PDK1, PTGS2, SLC2A1, SOX2, STAT3, TGFA, TGFB1, TNF, TP53, VEGFA, VEGFB, VEGFC

Column: 10020_2023_646_MOESM1_ESM.docx-0-Antigen
Caption: The guidelines of the International Society for Cell Therapy (ISCT) (Galipeau et al. 20**1**)  Additional file 1: Table S1. Panel used for the MenSCs phenotypic characterization
Genes (24): ALCAM, CD14, CD34, CD40, CD44, CD58, FAS, ICAM1, IL6R, ITGA1, ITGA5, ITGA6, ITGB1, ITGB2, KIT, LAMP1, MCAM, NCAM1, NT5E, PROM1, PTPRC, THY1, TNFRSF1B, VCAM1
